Source: Rummagene, which extracts columns of genes from supplementary tables. Genes are given as human symbols even where the study used another organism, and not in the table's order.

Genes (110): NUP58, PSMC1, RPL11, PSMB4, PLRG1, RPL17, CSE1L, KPNB1, UBA1, SF3B1, PSMC4, PSMC3, RPS16, RPL21, RPL6, NUP54, PSMA4, CDC5L, NUP62, SNRPB, CRNKL1, PSMD1, RPL23, PSMB7, PLK1, RPS15, UBC, RPLP0, PSMB3, SF3A2, PSMC2, SNRPA1, PSMD2, NUP107, SNRPD2, RPS14, DDB1, RNF126, SLU7, RPS8, RPS13, PSMA3, PSMC5, RPS6, RPS10, XPO1, FBXO5, EIF3E, RPL19, PSMB1, SNW1, IK, NUP93, SNRNP200, RPL31, COPS3, RPA2, RRS1, PRPF19, RPL9, RPL12, RPL8, RPS24, PSMA6, SRSF3, CACTIN, PSMC6, RPL30, PSMB5, UBA52, CDK1, HSPA8, PSMA7, CTNNB1, PSMD8, MAGOH, RBX1, PHB2, PSMA5, SNRPF, PSMB2, RPS21, USP7, PSMD3, SF3A3, ISY1, RBM8A, NUP205, VCP, SNRPD1, HSPA5, PSMD12, CUL1, PSMB6, PSMD7, PSMA2, RPL14, SF3A1, PSMD11, PSMD6, EFTUD2, PSMA1, RPS11, RPS5, FBL, RPS29, HSPA13, RPL3, DDX39B, RPL24
Column: elife-110172-supp3.xlsx-Sheet1-Table_S3_Top_110_genes_identified_from_a_secondary_screen_as_modulators_of_anisosome_dynamics

Paper: PMC13553071
